Gene lists read by software from the paper's tables and supplementary files (Rummagene). Names were converted to human gene symbols, whatever the organism studied; row order is not kept.

Genes (78): AHI1 ARHGAP10 ASPM ATP5MC2 ATP6V1H ATPAF1 AVL9 CCM2 CLDND1 CMC1 CREM CRIM1 CTBP2 DENND5A DIAPH3 DPH7 DROSHA DTNBP1 EMC10 ENAH EP300 EPB41 FBXO16 FIP1L1 FLOT1 GGA1 GLT8D1 HYCC1 IFFO2 INTS14 ITGB3BP JMJD8 KANSL2 KLHL12 MARK3 MFSD12 MFSD8 MGA MRPL48 MVK NAPA NUMB OSBPL1A OSBPL5 PAPOLA PBX1 PRC1 PSMG1 PUF60 RAB22A RBM23 REPIN1 RPS6KC1 SCRIB SEC24C SIN3B SLC36A4 SPATS2L SRCAP STAG2 STAT6 SUMF2 SUV39H2 TLE4 TMEM62 TPD52L1 TTC23 UBE2H UPF3A USP25 VEZT YAP1 YLPM1 ZC3H14 ZCCHC8 ZFYVE21 ZNF195 ZNF207
Column: 13046_2024_3030_MOESM1_ESM.xlsx-AS_target-Potential_AS_targets_of_RBM10_in_CCA_cells

Genes (41): AGTPBP1 AKAP1 AMACR ANP32E ASPM ATRIP CEP152 CEP63 CLDND1 CREM DAG1 EPB41 EXD2 FBXO16 FIP1L1 G3BP2 GLT8D1 IL6ST KIAA1191 MARK3 MKS1 NUP58 PLD3 PLOD2 PNPO POLB PPP6R3 PUF60 RNF185 RRP8 SMN1 SMN2 SPIN3 STYXL1 SUCO TMEM126B TRIM26 TRMO TTLL5 USP14 ZNF655
Column: 13046_2024_3030_MOESM2_ESM.xlsx-AS_target-Potential_AS_targets_without_CLIP-seq_data

Paper: PMC10993532
